Paper: PMC13285961
Source: Rummagene, which extracts columns of genes from supplementary tables. Genes are given as human symbols even where the study used another organism, and not in the table's order.

Column: v1.xml-TABLE_2-Gene_Affected; v1.xml-TABLE_3-Gene_Affected
Genes (5): NXN, GPC4, ROR2, WNT5A, DVL1
